Paper: PMC9585244
Source: Rummagene, which extracts columns of genes from supplementary tables. Genes are given as human symbols even where the study used another organism, and not in the table's order.

Column: Table1.XLSX-Variant_annotation-Gene_refGene
Caption: Click here for additional data file
Genes (22): ACVR2B, BHLHE41, CHD2, COG3, DEFB136, DVL3, IDH1, IFIH1, MTHFR, NR2F1, OR4D9, PDE4D, PER3, PHF20L1, RCL1, RP1, SCAF8, SEMA4D, TNN, TTN, TULP3, ZNF773
